Paper: PMC11311141
Gene lists read by software from the paper's tables and supplementary files (Rummagene). Names were converted to human gene symbols, whatever the organism studied; row order is not kept.

Column: cn4c00184.nxml-Table_1-Causative_gene
Genes (9): ATN1, ATXN2, ATXN3, CACNA1A, HTT, AR, ATXN1, TBP, ATXN7
